Gene lists read by software from the paper's tables and supplementary files (Rummagene). Names were converted to human gene symbols, whatever the organism studied; row order is not kept.

Genes (8): CCDC61 SYMPK PGLYRP1 FOXA3 MYPOP NANOS2 RSPH6A IRF2BP1
Column: 41598_2023_43320_MOESM1_ESM.docx-1-Gene_symbol
Caption: UWY rams developing ALD, and an overall study incidence rate of 11.70% (Supplementary Table **S1**)  Supplementary Information

Genes (12): NKX3-1 MEIS1 TBX5 SOX9 NFE2L1 CRX CREM SOX6 TFAP2A CREB1 E2F6 RUNX2
Column: 41598_2023_Article_43320.nxml--Marker
Caption: interactions of the genes implicated by GWAS results. The Homo sapiens orthologs of TSPAN18, NRG**3**  Results of STRING database query for genes implicated by GWASTSPAN18CACNA1BIGSF8ZKSCAN4ZSCAN31NRG3ERBB3ERBB4HRASHSP90AA1KRASNRG1NRG2NOVA2MBNL1PTBP2RBFOX1RBFOX2RBFOX3SCN1ASRRM4

Genes (21): RBFOX3 ZSCAN31 MBNL1 NRG2 ERBB3 CACNA1B NRG1 NRG3 HSP90AA1 RBFOX2 SCN1A SRRM4 IGSF8 RBFOX1 TSPAN18 PTBP2 HRAS ZKSCAN4 KRAS ERBB4 NOVA2
Column: 41598_2023_Article_43320.nxml--Protein_of_interest

Paper: PMC10520043
